Paper: PMC9342665
Gene lists read by software from the paper's tables and supplementary files (Rummagene). Names were converted to human gene symbols, whatever the organism studied; row order is not kept.

Column: Table_1.xlsx-C_vs_M_vs_N-Gene_Name
Caption: the opposite trend ( Figure 7A ). The original proteomic data were shown in **Supplementary 3**  The original proteomic data of EVs in this study  Click here for additional data file
Genes (91): DCTN2, GARS1, DBN1, RPL23A, LIMS1, GDI2, RPS13, RPL19, GSPT1, GNG12, EIF3A, EIF3E, ARPC3, EPRS1, ANXA1, CCT5, RPL7A, CSNK2A1, YARS1, MACROH2A1, EPB41L2, CLINT1, B2M, RPL7, HSPA4, RPL26, RPL5, CSNK2B, SEPTIN2, ARCN1, EPHA2, SRP68, CD151, ITGB1, TALDO1, H2BC13, RPL6, GNAI3, AOC3, PSAT1, RPL15, SERBP1, VAMP3, ERH, FHL1, ITGB3, SLC16A3, AHNAK, SRP72, RPL12, SLC16A1, PARP1, DYNC1I2, EIF3B, SRSF4, SLC1A5, SQSTM1, EEF1D, SPTAN1, MAP4, SUMO2, ACTN1, CTNNA1, EIF3I, COL6A2, EIF2S2, SLC7A5, HLA-A, HLA-C, AP2B1, TOP1, ITGA2, HP, EIF3H, ATP2B1, RPS27, DCTN1, NIBAN1, CORO1C, CAT, PDCD6IP, EIF2S3, BASP1, CDCP1, NPM1, BSG, ICAM1, ITGA3, NOP58, RPL8, RPS27A
